Paper: PMC12345310
Source: Rummagene, which extracts columns of genes from supplementary tables. Genes are given as human symbols even where the study used another organism, and not in the table's order.

Column: mmc1.docx-2-Gene
Genes (12): FABP3 CD36 HPRT1 FABP2 PNPLA2 SLC27A1 LPL LIPE FASN FABP4 SCD DGAT1
